Paper: PMC13505822
Source: Rummagene, which extracts columns of genes from supplementary tables. Genes are given as human symbols even where the study used another organism, and not in the table's order.

Column: FBA2-8-e70139-s005.csv--symbol
Genes (488): ABCC1, ABCC5, ABHD12, ACADSB, ACO1, ACOT1, ACSF2, ACSL1, ACSL3, ACSL4, ACVR1B, ADAM23, ADAMTS13, ADIPOQ, AEBP2, AGPAT3, AGPS, AHCY, AIFM2, AKR1C1, AKR1C2, AKR1C3, AKT1S1, ALB, ALDH3A2, ALOX12, ALOX12B, ALOX15, ALOX15B, ALOX5, ALOXE3, AMN, ANGPTL7, ANO6, AQP3, AQP5, AQP8, AR, ARF6, ARRDC3, ASAH2, ASNS, ATF2, ATF3, ATF4, ATG13, ATG16L1, ATG3, ATG4D, ATG5, ATG7, ATM, ATP5MC3, ATP6V1G2, AURKA, BACH1, BAP1, BCAT2, BECN1, BEX1, BID, BMAL1, BNIP3, BRD2, BRD3, BRD4, BRD7, BRDT, BRPF1, CA9, CAMKK2, CAPG, CARS1, CAV1, CBR1, CBS, CCDC6, CD44, CD82, CDC25A, CDCA3, CDH1, CDKN1A, CDKN2A, CDO1, CEBPG, CFL1, CGAS, CHAC1, CHMP1A, CHMP5, CHMP6, CHP1, CIRBP, CISD1, CISD2, CISD3, CLTRN, COPZ1, COX4I2, CP, CPEB1, CREB1, CREB3, CREB5, CS, CTSB, CXCL2, CYB5R1, CYBB, CYGB, CYP4F8, DAZAP1, DCAF7, DDIT3, DDIT4, DDR2, DECR1, DHODH, DLD, DNAJB6, DPEP1, DPP4, DRD4, DRD5, DUOX1, DUOX2, DUSP1, ECH1, EGFR, EGLN2, EGR1, EIF2AK4, EIF2S1, ELAVL1, ELOVL5, EMC2, ENO3, ENPP2, EPAS1, ETV4, EZH2, FABP4, FADS1, FADS2, FANCD2, FAR1, FBXW7, FGF21, FH, FLT3, FNDC5, FOXO4, FTH1, FTL, FTMT, FURIN, FXN, FZD7, G6PD, GABARAPL1, GABARAPL2, GABPB1, GALNT14, GCH1, GCLC, GDF15, GJA1, GLRX5, GLS2, GOT1, GPAT4, GPT2, GPX2, GPX4, GRIA3, GSK3B, GSTM1, GSTZ1, HAMP, HAVCR1, HBA1, HCAR1, HDDC3, HELLS, HERPUD1, HIC1, HIF1A, HILPDA, HMGB1, HMOX1, HNF4A, HRAS, HSD17B11, HSF1, HSPA5, HSPB1, IDH1, IDH2, IDO1, IFNA1, IFNA10, IFNA13, IFNA14, IFNA16, IFNA17, IFNA2, IFNA21, IFNA4, IFNA5, IFNA6, IFNA7, IFNA8, IFNG, IL1B, IL33, IL6, INTS2, IREB2, ISCU, JDP2, JUN, KDM3B, KDM4A, KDM5A, KDM5C, KDM6B, KEAP1, KIF20A, KLF2, KLHDC3, KLHL24, KMT2D, KRAS, LAMP2, LCE2C, LCN2, LGMN, LIFR, LIG3, LONP1, LPCAT3, LPIN1, LRRFIP1, LURAP1L, LYRM1, MAFG, MAP1LC3A, MAP3K11, MAP3K14, MAP3K5, MAPK1, MAPK14, MAPK3, MAPK8, MAPK9, MAPKAP1, MARCHF5, MDM2, MDM4, MEF2C, METTL14, MFN2, MGST1, MIB1, MIB2, MICU1, MIOX, MLLT1, MLST8, MMD, MMP13, MPC1, MS4A15, MT1G, MT3, MTCH1, MTDH, MTF1, MTOR, MUC1, MYB, MYCN, NCF2, NCOA3, NCOA4, NDRG1, NEDD4, NEDD4L, NF2, NFE2L2, NFS1, NGB, NNMT, NOS2, NOX1, NOX3, NOX4, NOX5, NQO1, NR1D1, NR1D2, NR4A1, NR5A2, NRAS, NT5DC2, NUPR1, OSBPL9, OTUB1, OXSR1, P4HB, PANX1, PANX2, PAQR3, PARK7, PARP1, PARP10, PARP11, PARP12, PARP14, PARP15, PARP16, PARP2, PARP3, PARP4, PARP6, PARP8, PARP9, PCK2, PDK4, PDSS2, PEBP1, PEDS1, PEX10, PEX12, PEX2, PEX3, PEX6, PGD, PGRMC1, PHF21A, PHKG2, PIEZO1, PIK3CA, PIR, PLA2G6, PLIN2, PLIN4, PML, POM121L12, POR, PPARA, PPARD, PPARG, PPP1R13L, PRDX1, PRDX6, PRKAA1, PRKAA2, PRKCA, PROK2, PROM2, PRR5, PSAT1, PTEN, PTGS2, PTPN18, PTPN6, QSOX1, RARRES2, RB1, RBMS1, RELA, RGS4, RICTOR, RIPK1, RPL8, RPTOR, RRM2, SAT1, SCD, SCP2, SELENOI, SELENOS, SENP1, SESN2, SETD1B, SIAH2, SIRT1, SIRT2, SIRT3, SIRT6, SLC11A2, SLC16A1, SLC1A4, SLC1A5, SLC25A28, SLC2A1, SLC2A12, SLC2A14, SLC2A3, SLC2A6, SLC2A8, SLC38A1, SLC39A14, SLC39A7, SLC3A2, SLC40A1, SLC7A11, SLC7A5, SMAD7, SMG9, SMPD1, SNCA, SNX4, SNX5, SOCS1, SOX2, SP1, SQSTM1, SRC, SREBF1, SREBF2, SRSF9, SRXN1, STAT3, STEAP3, STING1, STK11, STMN1, SUV39H1, TAFAZZIN, TBK1, TERT, TF, TFAM, TFAP2A, TFAP2C, TFR2, TFRC, TGFB1, TGFBR1, TIMM9, TIMP1, TLR4, TMBIM4, TMSB4X, TMSB4Y, TNFAIP3, TOR2A, TP53, TP63, TRIB2, TRIB3, TRIM21, TRIM26, TRIM46, TSC1, TSC22D3, TTPA, TUBE1, TXN, TXNIP, TXNRD1, TYRO3, UBC, ULK1, ULK2, USP11, USP35, USP7, VCP, VDAC2, VDR, VEGFA, VLDLR, WIPI1, WIPI2, WWTR1, XBP1, YAP1, YTHDC2, YWHAE, YY1AP1, ZEB1, ZFP36, ZFP69B, ZNF419

Column: FBA2-8-e70139-s003.csv--Unnamed_0
Genes (701): ABCA13, ABCC5, ABHD17C, ACP2, ACSL1, ADAMTS6, ADCK1, ADGRG5, ADM, ADNP2, ADORA1, AGO2, AIM2, AKAP8, AKR1C1, AMZ1, ANKRD37, ANKRD9, ANKZF1, AP3B2, AP3M2, APAF1, APOBEC3G, APOL1, AREG, ARFIP1, ARHGAP31, ARHGEF2, ARID4B, ARID5A, ARL5B, ARSF, ASIC3, ASMT, ASPHD2, ATG2A, ATG4C, ATG7, ATP2A1, AUNIP, AVPI1, B3GNT5, B3GNT7, B4GALT5, BAMBI, BARX1, BASP1, BBS7, BCL2A1, BCL2L14, BCL3, BEGAIN, BEST1, BEX2, BEX5, BFSP2, BICD2, BIK, BMP4, BNC2, BORCS5, BPNT1, BRD1, BRMS1L, BTG3, BTN3A2, C11orf96, C12orf60, C1QL2, C1orf216, C5AR1, C9orf43, CABYR, CALHM2, CAP1, CASK, CASS4, CC2D1A, CCDC169, CCDC170, CCDC174, CCDC18, CCDC81, CCDC90B, CCL2, CCL20, CCL7, CCM2L, CCNH, CCNYL1, CCR2, CCRL2, CD160, CD180, CD28, CD83, CDC14A, CDC25B, CDK17, CEACAM21, CEBPZ, CELF5, CENPC, CEP162, CEP19, CEP57, CEPT1, CFAP100, CHD1, CHD7, CHKA, CHN1, CHP2, CHRNA10, CISD1, CITED1, CLASRP, CLEC4D, CLK1, CLK2, CLN5, CLTCL1, CMKLR1, CNOT6L, COCH, COL11A2, COL13A1, COL17A1, CORO2B, COXFA4L3, CPED1, CPLANE2, CPNE8, CPSF2, CREM, CRNKL1, CRY1, CSK, CSPG4, CST6, CTH, CX3CR1, CXCL1, CXCL10, CXCL16, CXCL3, CXCL8, CYRIA, DACT3, DAXX, DBF4, DCP1A, DCTN6, DCUN1D3, DDC, DDI1, DDIT3, DDX21, DDX31, DEFB1, DENND6A, DESI2, DHRS3, DHRS9, DIP2B, DLK2, DNAAF10, DNAJB4, DNAJB5, DNAJC27, DNASE1L2, DPYSL4, DUSP10, DYRK3, EAF1, EDN2, EFHD1, EIF2AK3, ELF1, ELL2, ELOVL3, ENC1, EPGN, EPS15L1, EREG, ERMAP, ERMN, ESYT1, ETF1, ETFBKMT, ETV3, EVC2, FAABTP, FAM120B, FAM169A, FBH1, FCER2, FERMT2, FGD4, FGF9, FIG4, FLT3, FMO4, FOSL2, FRA10AC1, FSD1L, FZD2, FZD7, G0S2, GABARAPL1, GABPB1, GABPB2, GADD45A, GADD45G, GALNT3, GALNT6, GAPT, GARIN1A, GAS1, GASK1B, GATA6, GBA2, GDAP1L1, GDPD3, GEM, GEMIN5, GFRA2, GJB2, GK5, GLCE, GNA13, GOLT1B, GPATCH11, GPM6B, GPR137C, GPR35, GPR84, GRAMD2B, GRIN3A, GRPEL1, GSDMB, GSDME, GSTA3, GSTM4, GTF2B, GZF1, H6PD, HAUS3, HBP1, HDX, HECTD3, HERC4, HEY1, HEYL, HHEX, HIC1, HIF1A, HIF1AN, HIVEP1, HOXB5, HS3ST3B1, HSBP1L1, HSD17B6, HSF2, HSPA13, HSPA1A, HSPA5, HSPA6, HSPA9, HSPB2, ICAM1, ICOSLG, IDH1, IDI1, IFNL1, IFRD1, IGSF22, IKBKE, IL17RA, IL18RAP, IL1B, IL2RG, IL6, ILK, INPP5B, IP6K1, IPO13, IPO8, IRAG1, IRF5, IRF8, ISL2, ITPRIP, IVD, JAG1, JARID2, JDP2, JMJD6, JMY, KAZALD1, KBTBD8, KCNA6, KCNJ15, KCNJ2, KCNMB3, KDM6A, KIAA0040, KIF18A, KLF5, KLHL14, KLHL22, KLHL25, KLK6, KRT86, KRTAP4-5, LAMB3, LATS2, LDAH, LDLRAD4, LEPROTL1, LMAN2L, LMO2, LONRF1, LONRF3, LOXL1, LPCAT3, LPCAT4, LRG1, LRRC32, LRRIQ3, LURAP1, LVRN, LYLDT1, LYPD5, M6PR, MAF, MAFF, MAGED4B, MAGOH, MAML2, MAP1A, MAP3K8, MAP4K3, MAPK6, MAPK7, MAST3, MED12, MED21, MED30, MED9, MEOX1, METRNL, MID2, MIF4GD, MIPEP, MISO1, MLF1, MMP23B, MMP9, MNDA, MNT, MORN1, MPHOSPH6, MPZL3, MRC2, MS4A12, MT1B, MT1E, MT2A, MTFP1, MTMR6, MTNAP1, MYBPC1, MYD88, MYF5, MYO7B, NADK, NAGA, NAIP, NAMPT, NANOS1, NAPEPLD, NEK8, NET1, NFATC2IP, NFE2, NFE2L2, NFIC, NINJ1, NKIRAS1, NLRC4, NMNAT1, NOCT, NPBWR2, NPR1, NR1D2, NR4A2, NR4A3, NRIP1, NRL, NRTN, NUDT15, NUP54, NUP58, NXT1, OAS1, OAS2, OLR1, OR51D1, ORAI3, OTULIN, OVOL1, P2RY13, PAK1, PAQR8, PARM1, PARP1, PBX4, PCDH12, PCP4L1, PDCD1, PDCL, PDE6C, PER1, PEX11G, PFKFB3, PGAP1, PHF8, PHLDA1, PHLDA2, PID1, PIGA, PIK3R6, PISD, PITRM1, PLA2G4A, PLAUR, PLD1, PLD6, PLK3, PNP, PNPLA8, POFUT3, POLB, POLR1F, POLR2M, POPDC3, PPIL2, PPM1D, PPP1R3B, PPP4R3B, PRDM13, PRDM16, PREPL, PRKAG2, PRKCD, PRKDC, PRMT9, PRR14L, PRR18, PRRG4, PSEN1, PSG6, PTP4A1, PTPN9, PTPRE, PTPRH, PTPRO, PTPRU, PTS, PTX3, PVR, QNG1, RAB10, RAB20, RAB33A, RAB4B, RAB5B, RAB8B, RABGEF1, RAD54B, RAI2, RAMP1, RANBP2, RAPGEFL1, RASGEF1B, RASL11B, RBAK-RBAKDN, RBBP8NL, RBM7, RELB, RER1, RFPL1, RGCC, RGPD5, RGPD6, RGS13, RGS16, RHCG, RIC8B, RIPK1, RIPK2, RLIM, RNF103, RNF138, RNF152, RNF39, RNMT, RNPEP, RPGRIP1, RPP25, RRAD, RSPH10B, RSPH9, RSRC1, RXFP4, RXRB, SACK1C, SAMD12, SAMSN1, SC5D, SCHIP1, SCML1, SCN3A, SDC2, SDE2, SEC14L2, SELENOK, SEMA6B, SERPINB2, SERTAD1, SESN3, SFMBT1, SH2B1, SIK3, SIRAL1, SIRT1, SIX2, SKIL, SLA, SLAMF6, SLC16A6, SLC19A2, SLC1A5, SLC22A4, SLC25A25, SLC25A27, SLC25A33, SLC27A4, SLC2A14, SLC34A1, SLC35D4, SLC35F1, SLC35F5, SLC46A3, SLC47A1, SLC49A4, SLC5A10, SLC6A12, SLC7A5, SLCO4A1, SLFN12, SMAD3, SMAD7, SMAP2, SMIM13, SMPDL3A, SNAPC1, SNX1, SNX33, SNX9, SPAG1, SPG11, SPRTN, SPTA1, SPTLC2, SPTY2D1, SRGN, SSH2, ST6GAL1, STAT6, STIMATE, STK17A, STOX1, STS, STX3, SUPV3L1, SYAP1, SYCE2, TAF8, TAMALIN, TAS2R20, TBC1D15, TBC1D16, TBCK, TCAF2, TCEAL2, TCHP, TFAP2E, TGIF1, TGM2, THAP2, THAP8, THBD, TIAM2, TIGD4, TIPARP, TIPE2, TJP3, TLR10, TLR5, TLR7, TMCC1, TMCC3, TMEM106A, TMEM121B, TMEM154, TMEM250, TMEM45B, TMEM88, TMLHE, TMOD4, TNFAIP3, TNFAIP6, TNFSF10, TNFSF11, TNS3, TOP6BL, TP53, TRAFD1, TRH, TRIB1, TRIM50, TRIM58, TRIM65, TRPV4, TSPYL2, TTLL11, TUFT1, TXLNA, TXLNB, TXLNG, UGT1A8, UGT2B15, UPP1, USP12, USP21, USP36, USP45, VASN, VEGFA, VMAC, VPS35L, VPS37B, VPS8, WBP1L, WDR77, WHRN, WIPI1, WNT1, WNT5B, YES1, YTHDF3, ZBED2, ZBTB16, ZBTB21, ZBTB43, ZBTB49, ZC3H12A, ZCCHC2, ZFP2, ZFP69, ZKSCAN3, ZMAT4, ZMYND15, ZNF10, ZNF132, ZNF14, ZNF165, ZNF184, ZNF232, ZNF234, ZNF250, ZNF256, ZNF318, ZNF331, ZNF350, ZNF404, ZNF423, ZNF431, ZNF484, ZNF485, ZNF514, ZNF559, ZNF571, ZNF594, ZNF641, ZNF649, ZNF707, ZSCAN20, ZXDA

Column: FBA2-8-e70139-s001.csv--Unnamed_0
Genes (1292): AARS1, ABCA10, ABCA6, ABCD2, ABHD17C, ABHD3, ACADM, ACKR3, ACOT13, ACOX2, ACSL1, ACTL6A, ACTL8, ACTRT2, ACVRL1, ADAMTS5, ADGRE3, ADGRL2, ADM, ADRA2A, ADRA2B, AFF4, AGBL2, AGL, AGO2, AHSA1, AHSP, AIM2, AJUBA, AK5, AK9, AKAP12, AKAP8, ALAS2, ALOX12, ALOX15, AMACR, AMIGO1, AMN1, ANAPC7, ANKAR, ANKDD1A, ANKRD29, ANKRD37, ANKRD50, ANKRD9, ANKZF1, ANO2, ANO5, ANP32D, APAF1, APBA2, AQP10, AQP3, AREG, ARFGEF2, ARFIP1, ARHGEF10L, ARHGEF12, ARHGEF15, ARID4B, ARID5B, ARL14, ARL4A, ARL5B, ARMCX2, ASIC1, ASXL2, ATAD2, ATF3, ATG10, ATG16L2, ATG2A, ATG4C, ATG7, ATL2, ATP10D, ATP8B4, ATP9B, ATPSCKMT, AUNIP, AVPI1, B3GAT1, B3GNT5, B3GNT7, B4GALT5, BACH1, BAMBI, BASP1, BBS10, BBS2, BCKDHB, BCL11A, BCL2A1, BCL2L11, BCL3, BCL9, BCOR, BEX1, BHLHE40, BICC1, BLNK, BLOC1S5, BMPR1B, BNC1, BOLA1, BPGM, BPNT1, BRPF3, BRS3, BTBD8, BTG3, BTK, BTN3A2, C11orf96, C12orf60, C19orf33, C1GALT1C1, C1orf116, C1orf21, C3orf70, C9orf50, CA1, CA2, CA6, CABYR, CACNA2D3, CALCRL, CAMSAP2, CARD6, CARF, CASK, CASP10, CASP6, CASP8AP2, CAVIN2, CBX1, CCDC141, CCDC18, CCDC30, CCDC82, CCDC90B, CCL2, CCL20, CCL23, CCL5, CCL7, CCNH, CCNYL1, CCR1, CCR2, CCR4, CCRL2, CD180, CD200R1, CD22, CD24, CD248, CD300C, CD40LG, CD70, CD83, CDH11, CDH18, CDK5R1, CDKL3, CDKN1A, CDPF1, CEACAM4, CEMIP2, CENPK, CENPQ, CEP162, CEP19, CEP290, CEP55, CEPT1, CERCAM, CETN3, CFAP298, CFAP45, CH25H, CHD1, CHKA, CHRM5, CHRNA1, CILP, CISD1, CITED4, CLCN3, CLDN6, CLEC12B, CLEC4C, CLECL1, CLK2, CLN5, CLU, CMKLR1, CMKLR2, CMSS1, CMTM5, CNOT2, CNOT6L, CNR2, COMMD8, COPB2, COX10, COXFA4L3, CRACD, CREB3L4, CREG2, CREM, CRYGS, CRYZ, CRYZL1, CSMD3, CSRNP1, CT55, CTDSPL, CTH, CTNNAL1, CTRC, CUL3, CUZD1, CX3CR1, CXCL1, CXCL16, CXCL2, CXCL3, CXCL8, CXCR4, CXXC4, CYBC1, CYP2J2, CYP2U1, CYP4F12, CYP4X1, CYP51A1, CYRIA, DACH1, DACT3, DARS2, DAXX, DBH, DCANP1, DCP1B, DCTN6, DCUN1D3, DDIT3, DDX17, DDX6, DDX60, DEFA3, DEFB1, DEMA1, DENND2D, DENND4C, DEPDC7, DESI2, DET1, DHRS9, DIP2B, DLX1, DMAC1, DNAAF10, DNAAF2, DNAI3, DNAJC24, DNAJC25, DNASE1, DNASE1L3, DNMBP, DNTT, DOCK5, DOK5, DPH6, DPY19L4, DPY30, DRC10, DRC11, DRC2, DSC1, DTX2, DUSP10, DUSP4, DUSP5, DUSP8, DYNLL1, DYRK1A, DYRK3, EAF1, EAF2, EARS2, ECHDC1, ECRG4, EDA, EDAR, EDEM3, EDN2, EEA1, EEF1AKMT1, EFCAB7, EGF, EGR2, EGR3, EGR4, EIF2AK3, EIF2B4, EIF3H, EIF3M, ELL2, EMP1, ENC1, ENTREP2, EPB42, EPC2, EPGN, EPHA1, EPHA10, EPHB3, EPHX2, EREG, ERGIC2, ERMN, ESYT1, ETF1, ETNK1, ETS2, ETV3, EYA4, EZR, F2R, F3, FAM120B, FAM161A, FAM169A, FAM221B, FAM90A1, FANCE, FANK1, FASTKD1, FAT2, FBLN5, FBXL16, FBXO15, FBXO22, FCAR, FCER2, FCGBP, FCGR2B, FCRLA, FEM1C, FFAR3, FGD4, FGFBP1, FHIP2A, FHL3, FICD, FIG4, FILIP1L, FIRRM, FKBP15, FLNC, FMO4, FNTA, FOLR3, FOSB, FOSL1, FOSL2, FOXL2, FPGT, FRAT1, FRG2, FSCN1, FSTL1, FTCD, FTH1, FUT5, FUT7, FZD7, G0S2, GABARAPL1, GABBR1, GABPB1, GADD45A, GADD45B, GADD45G, GAL3ST2, GALNT3, GAN, GAPT, GAS2, GATA6, GATM, GBE1, GCA, GCAT, GCNA, GCSAM, GDPD3, GEM, GFOD1, GIMAP1, GIMAP6, GIMAP8, GIN1, GJB2, GK5, GLCE, GLIPR1L2, GNA13, GNAS, GNB5, GNPDA1, GOLPH3L, GP1BA, GPA33, GPATCH11, GPR143, GPR18, GPR34, GPR35, GPR37, GPR84, GRHL1, GRIN3A, GSC, GSTM2, GTF2A1, GTF2H1, GTF2IRD2, GZF1, HAL, HAS1, HAUS2, HAUS3, HAUS8, HBA1, HBA2, HBD, HBEGF, HBM, HBQ1, HCAR3, HDGFL3, HDHD2, HEMGN, HEPACAM2, HERC4, HES1, HES5, HEYL, HGF, HHEX, HIC1, HIF1A, HIVEP2, HKDC1, HLA-G, HLTF, HMGCL, HNRNPLL, HNRNPR, HOMEZ, HOXA2, HPCAL4, HPF1, HPGDS, HRG, HROB, HSD17B4, HSD17B6, HSPA13, HSPA1A, HSPA1L, HSPA5, HSPB3, HTR1E, ICAM1, IDI1, IER3, IFITM10, IFT38, IGIP, IKBKE, IL10, IL12RB2, IL19, IL1A, IL1B, IL1R2, IL27, IL36G, IL6, IL7R, INPP5B, INSIG1, INTS8, IP6K1, IPCEF1, IRAK1BP1, IRF2, ITGA6, ITGB1BP2, ITGB3BP, ITPRID2, ITPRIP, JARID2, JCHAIN, JDP2, JMJD6, JMY, JOSD1, JRKL, KAZALD1, KBTBD6, KBTBD8, KCNJ13, KCNJ15, KCNK12, KCNK5, KCNS3, KCTD3, KDM6B, KIF15, KIF21A, KIF3C, KLF3, KLF5, KLHDC8B, KLHL22, KLHL23, KLHL34, KLHL6, KLHL7, KLRC1, KLRC3, KMO, KNOP1, KRCC1, KRT2, KRT23, KRT74, KRT86, KYAT1, LACTB2, LAMB3, LATS2, LBR, LDLRAD4, LEF1, LGALSL, LIMA1, LITAF, LMAN2L, LMBR1, LMNA, LONRF1, LONRF3, LPCAT1, LPO, LRCH3, LRFN3, LRG1, LRIF1, LRP4, LRRC27, LRRC32, LRRC36, LRRC43, LRRC61, LRRIQ3, LRRN3, LSMEM1, LTBP1, LTF, LTK, LYPD3, LYRM7, LYSET, LYSMD3, M6PR, MAFB, MAFF, MAFG, MAGEF1, MAGEL2, MAMLD1, MAN1C1, MAOB, MAP1LC3A, MAP3K8, MAPK12, MAPK6, MCEMP1, MCM3, MCMBP, MCTS1, MED21, MED9, MEF2C, MEGF9, MEIG1, MELTF, METRNL, METTL13, METTL3, MEX3B, MFAP3, MFSD8, MGLL, MICAL2, MIDN, MISO1, MITD1, MKKS, MLF1, MLH3, MLYCD, MMP1, MMP13, MMP9, MN1, MNDA, MOCOS, MOGAT1, MORN4, MPIG6B, MPPED1, MRC2, MRE11, MRNIP, MRPS31, MS4A14, MSH2, MSX1, MT1E, MT1M, MTA3, MTCP1, MTERF2, MTFP1, MTHFD2, MTHFSD, MTIF3, MTNAP1, MTRF1, MVB12B, MXD1, MXRA7, MYB, MYBPH, MYH2, MYL4, MYL9, MYLK, MYO6, MYRFL, N4BP2L1, NACC2, NAGK, NAIP, NAMPT, NANOS1, NAP1L5, NAPEPLD, NBR1, NDST1, NDST4, NDUFAF1, NDUFAF4, NECTIN2, NEFH, NEK10, NEK9, NEU4, NFE2, NFE2L2, NFIL3, NFKBID, NHLRC4, NINJ1, NKX3-1, NLGN3, NLRC4, NLRP7, NMNAT1, NMRK1, NMT2, NMU, NMUR2, NOC3L, NOCT, NOG, NOSIP, NPFFR2, NR1D2, NR3C2, NR4A1, NR4A2, NR4A3, NRAS, NRCAM, NRG3, NRG4, NRIP3, NT5E, NUAK1, NUCB2, NUDCD1, NUDT11, NUDT12, NUDT15, NUP42, NUTM2D, NXF2, NXF3, NXT1, OAS1, OASL, OBSCN, OCM2, ODAD1, OIP5, OLIG3, OLR1, OMA1, OPRL1, OR11H12, OR52B2, OR6N1, OR8U1, ORAI3, ORC1, ORC4, ORC5, OSGEP, OSGEPL1, OSR2, OTC, OTUD1, OTULIN, OXR1, P2RY13, P2RY14, PAAF1, PABPC4L, PAIP2B, PAQR8, PARD6G, PARP1, PARP4, PCBD2, PCDHB10, PCMTD2, PCSK5, PCSK6, PDCD11, PDE12, PDE1B, PDE2A, PDE4B, PDE4D, PDE6C, PDE7A, PDGFA, PDXDC1, PDZD2, PDZD8, PDZK1IP1, PER2, PEX11B, PEX6, PFKFB3, PGBD2, PGM3, PHF23, PHLDA1, PHLDA2, PHLDB2, PI16, PI4K2A, PID1, PIGA, PIGM, PIK3R3, PIK3R6, PIM3, PIN4, PJVK, PKIA, PLAAT1, PLAC9, PLAUR, PLCD3, PLD1, PLEKHF1, PLEKHG4, PLGLB1, PLIN4, PLK2, PLK3, PLPP7, PLRG1, PLS1, PLXDC1, PNISR, PNPLA4, PNPLA8, POGLUT1, POGLUT3, POLD3, POLR1F, POM121, POM121L12, POU2F3, PPA2, PPAT, PPFIA4, PPIE, PPIF, PPM1D, PPP1R15B, PPP1R16B, PPP1R3B, PPP1R3C, PPP1R3E, PPP4R3B, PPP4R4, PRAG1, PREPL, PRIM1, PRIMPOL, PRKAR2B, PRL, PRMT7, PROS1, PROSER2, PRPF40B, PRSS36, PRXL2C, PSD4, PSEN1, PSKH2, PTCD2, PTGER4, PTGES, PTGR2, PTGS2, PTPRD, PTPRE, PTS, PTX3, PUS1, PUS10, QPCTL, QTGAL, RAB10, RAB11FIP5, RAB20, RAB27B, RAB38, RAB6B, RABGAP1, RABGEF1, RAD52, RAMP1, RANBP2, RASGEF1B, RASL11B, RBL2, RBM11, RBM38, RBPMS2, RCAN2, RCN3, RCSD1, REG1A, REG3A, REL, RELB, RETREG1, RFPL1, RFPL2, RFWD3, RGMA, RGP1, RGS1, RGS13, RGS14, RGS16, RHBDD1, RHBDD2, RHCE, RHOBTB2, RHOU, RHOV, RIGI, RIMBP3, RIPK1, RIPK2, RIPOR2, RLIM, RLN2, RMI1, RMI2, RNASEL, RND1, RNF103, RNF152, RNF182, RNF214, RNF6, RNMT, ROBO1, RPP25, RPRD1B, RPUSD3, RRAD, RSKR, RSPH9, RUBCN, RUNX2, RUNX3, S1PR1, SAC3D1, SALL2, SAMD13, SAMD14, SAMD8, SAMD9L, SAMSN1, SC5D, SCIMP, SDAD1, SDC2, SDC3, SDHAF3, SEC14L2, SEC31B, SECISBP2L, SELENOI, SELENOK, SELENOV, SELL, SEMA3F, SEMA6B, SEMA7A, SEPTIN5, SERAC1, SERPINB2, SERPINB4, SERTAD1, SESTD1, SETDB1, SETDB2, SEZ6L, SFR1, SGK1, SGO2, SH3BGRL2, SH3TC2, SHB, SHISA3, SHISAL2A, SHLD1, SHQ1, SHROOM1, SIAH1, SIK3, SIRAL1, SIRPG, SIRT4, SIRT5, SKA3, SKI, SKIL, SKP2, SLAMF1, SLC14A1, SLC15A2, SLC16A6, SLC16A9, SLC22A15, SLC22A4, SLC25A12, SLC25A30, SLC25A33, SLC2A1, SLC2A14, SLC2A3, SLC30A5, SLC35A1, SLC35A5, SLC35B3, SLC35F3, SLC35F5, SLC46A2, SLC4A10, SLC5A9, SLC6A12, SLC71A1, SLC7A5, SLC8A2, SLCO2A1, SLCO4A1, SLFN12, SMAD6, SMAD7, SMC2, SMCO2, SMG6, SMURF1, SNAI1, SNCAIP, SNED1, SNIP1, SNUPN, SNX1, SNX27, SNX6, SOAT2, SOCS1, SOCS4, SOCS6, SOCS7, SOSTDC1, SOWAHD, SPAG1, SPAG4, SPAG8, SPART, SPIN3, SPINK1, SPINK2, SPRR1B, SPRTN, SPRY1, SPRY2, SPTY2D1, SRP19, SRR, SRSF1, SSH2, SSX7, ST6GAL1, ST8SIA1, STAP1, STARD4, STK31, STK33, STK38, STMN3, STMN4, STX7, SUFU, SULT1C4, SUN3, SUOX, SUPT20H, SVOPL, SYAP1, SYCE1, SYCE2, SYN1, SYNDIG1L, SYNM, SYNRG, SYT15, TAF13, TAF4, TAMALIN, TAOK1, TAS2R43, TASOR, TBC1D10C, TBC1D12, TBC1D4, TBCE, TBCK, TCAF2, TCF7, TCHP, TCL1A, TDRD1, TENT5C, TERF2, TEX38, TFAP2B, TFCP2, TFCP2L1, TFEC, TG, TGFBR3, TGIF1, THAP2, THAP8, THAP9, THBD, THEM6, THNSL2, TIGD7, TIMD4, TIMM10B, TIMP1, TIMP4, TIPARP, TIPE2, TLE3, TLR10, TLR7, TLR9, TM4SF4, TMA16, TMCC3, TMEM128, TMEM158, TMEM165, TMEM168, TMEM17, TMEM204, TMEM218, TMEM250, TMEM272, TMEM52, TMEM52B, TMEM63A, TMEM70, TMEM79, TMEM88, TMIGD2, TMLHE, TMOD4, TMT1A, TNF, TNFAIP6, TNFRSF13B, TNFRSF17, TNFSF10, TNFSF9, TNS1, TP53BP2, TP53INP2, TRABD2A, TRAF3IP3, TRAF4, TRAF5, TRAPPC12, TREML1, TRH, TRIB1, TRIM2, TRIM34, TRIM5, TRIM52, TRIM66, TRIT1, TRMT10B, TRMT13, TRMT1L, TRMT2A, TRMT61B, TRPC7, TSPAN9, TSPYL2, TTC27, TTLL11, TUBA8, TUBB1, TUFT1, TUT1, TXLNA, TXLNB, TXLNG, TXNRD3, UBAP1, UBASH3A, UBE2D3, UBE2J1, UBR4, UBTD2, UGT8, ULBP2, ULK2, UNC50, USF3, USH1C, USO1, USP12, USP34, USP37, USP42, USP47, USP53, UTS2B, VASN, VEGFA, VPS35, VPS37B, VSIG1, VSTM2L, WDR49, WHRN, WIPI1, WNT5B, YBEY, YES1, YPEL5, YTHDF3, ZBED5, ZBED8, ZBTB10, ZBTB21, ZBTB43, ZBTB49, ZBTB5, ZC2HC1A, ZC3H12A, ZC3H4, ZCCHC7, ZFP14, ZFP2, ZFP36, ZFP69, ZIM2, ZKSCAN3, ZNF124, ZNF133, ZNF135, ZNF140, ZNF143, ZNF148, ZNF165, ZNF177, ZNF184, ZNF208, ZNF215, ZNF229, ZNF232, ZNF234, ZNF239, ZNF248, ZNF250, ZNF28, ZNF280D, ZNF285, ZNF286A, ZNF30, ZNF302, ZNF322, ZNF331, ZNF337, ZNF347, ZNF382, ZNF397, ZNF404, ZNF425, ZNF439, ZNF442, ZNF48, ZNF484, ZNF485, ZNF512, ZNF514, ZNF519, ZNF528, ZNF559, ZNF571, ZNF573, ZNF582, ZNF585B, ZNF594, ZNF610, ZNF641, ZNF691, ZNF701, ZNF71, ZNF718, ZNF74, ZNF785, ZNF789, ZNF792, ZNF799, ZNF80, ZNF823, ZNF879, ZRSR2, ZSCAN12, ZSCAN20, ZSCAN31, ZSCAN5A, ZXDA
